Paper: PMC6138653
Gene lists read by software from the paper's tables and supplementary files (Rummagene). Names were converted to human gene symbols, whatever the organism studied; row order is not kept.

Column: 41598_2018_32234_MOESM1_ESM.docx-2-1
Caption: and non-uveitis TB control groups. Only ODN 2216 stimulation (4.42 ± 0.49) (Supp. Fig. **1a**)  Supplementary Data
Genes (8): IRAK1, IRAK4, MYD88, NR2C2, TLR9, TRAF3, TRAF6, UBE2N

Column: 41598_2018_32234_MOESM1_ESM.docx-2-2
Caption: and non-uveitis TB control groups. Only ODN 2216 stimulation (4.42 ± 0.49) (Supp. Fig. **1a**)  Supplementary Data
Genes (7): IKBKB, IKBKE, MAP2K4, MAP2K7, MAPK8IP3, TAB1, TAB2

Column: 41598_2018_32234_MOESM1_ESM.docx-2-3
Caption: and non-uveitis TB control groups. Only ODN 2216 stimulation (4.42 ± 0.49) (Supp. Fig. **1a**)  Supplementary Data
Genes (8): CREB1, GAPDH, IRF3, IRF7, NFKB1, RELA, TANK, TBK1

Column: 41598_2018_32234_MOESM1_ESM.docx-3-Gene
Caption: and non-uveitis TB control groups. Only ODN 2216 stimulation (4.42 ± 0.49) (Supp. Fig. **1a**)  Supplementary Data
Genes (9): GAPDH, IRAK1, IRAK4, IRF7, TLR2, TLR4, TLR9, TRAF3, TRAF6
